Paper: PMC5351193
Source: Rummagene, which extracts columns of genes from supplementary tables. Genes are given as human symbols even where the study used another organism, and not in the table's order.

Column: 13104_2017_2442_MOESM1_ESM.docx-3-Genes
Genes (5): TNFRSF18, STAT4, STAT3, FOXP3, GATA3
